Paper: PMC12098536
Gene lists read by software from the paper's tables and supplementary files (Rummagene). Names were converted to human gene symbols, whatever the organism studied; row order is not kept.

Column: fmicb-16-1584380.nxml-Table_1-Gene1
Genes (6): ELK4, PCK1, PDGFRB, RAF1, TMPPE, TSPAN1
